Paper: PMC13614623
Source: Rummagene, which extracts columns of genes from supplementary tables. Genes are given as human symbols even where the study used another organism, and not in the table's order.

Column: rehab-v13-e88182-s004.pdf-0-Unnamed_0
Genes (18): C12orf57, C6, C5, C7, UBA7, C3, ID1, DIO2, C2, PLAC8, MAB21L3, C9, BBS9, SUPT20H, C4A, USE1, CENPX, ACKR2
